Source: Rummagene, which extracts columns of genes from supplementary tables. Genes are given as human symbols even where the study used another organism, and not in the table's order.

Genes (361): LAMB1, OPN3, INHBB, IL18R1, PAK3, NR4A3, ITM2A, XK, ANXA3, POPDC3, HSPB3, CDCP1, ADRB2, RAB3B, CAVIN2, SCRN1, ALDH2, HEY1, ZNF804A, ANKRD7, C4BPB, QPCT, G6PD, B3GALNT1, MAGEA1, SEMA3A, PDZK1IP1, TBX2, HGF, CTSZ, COL8A1, TMPRSS3, KIF21B, KRT16, TENT5A, EDN1, NUPR1, ELMO1, PDE3A, DNASE2B, CDKN2A, TSPAN7, SPP1, INSM1, PCK1, COL4A6, FLRT3, PRRX2, PITPNC1, ARID3B, TBXT, AMOTL2, GJA1, BST2, MN1, ADH1C, GABBR2, TUBAL3, FCGRT, SLC44A1, CAT, DGKD, DNMT3L, THBD, NTS, OLFML1, PDGFRL, SLC43A3, PAPSS2, MYO5C, PPEF1, FABP3, RARRES1, BFSP1, LCE2B, UCHL1, CST6, CD36, GRAMD1B, IFI27, RIMS1, PDE1C, CXCL5, SERPINE2, ALDH1A1, PRRG4, GALNT6, TNFAIP6, CLU, PROCR, MST1R, TLR3, DTX4, BDKRB1, ALS2CL, PLEKHA6, PRDM13, STC1, GPR37, TNFAIP3, GASK1B, IDO1, PYCARD, SCN3A, TNFRSF21, SCG5, AKR1B10, LGSN, OCLN, RPE65, ALDH1A3, IL17RB, MARCKS, CLGN, PTX3, PLA1A, MGAT4A, RFK, EPB41L3, NEFL, DEPDC1, NALF1, ZEB2, CRLF2, CD226, SCNN1A, ELF3, LAMP3, SYNC, MAGEB2, PLA2G3, SLPI, SNCA, BCAS3, ARHGEF5, SLCO3A1, FST, COCH, APBA2, NRN1, BIK, HLA-DMB, OLFM1, RTN1, PPFIBP2, DLG2, TTC9, FARP1, LCN1, TGM2, ZNF165, ADGRG3, ABCC2, TBR1, TNNC1, CHST7, DPP4, TPPP3, CPS1, UCP2, SUSD5, CXCL6, DSP, PGCKA1, CUBN, H2BC15, XAF1, HOOK1, HCLS1, RPS4Y1, PI3, CDH13, SFTPD, COL5A2, CHL1, INHBA, IRGC, HLA-DRA, PRSS8, VIP, ADGRF1, F3, ACSL5, VEGFC, GJB5, CGREF1, MCAM, KCNJ2, ALPP, MMP7, UPK1A, KLF5, MAGEA12, KCNE4, PDGFA, LYPD1, EPHA2, TLL1, MLLT11, MAN1C1, PLLP, CCL2, SGCE, PLAG1, TAPBPL, GAP43, RAPGEF4, PSMB9, ARMCX1, GRAMD1C, EPPK1, SERPIND1, P3H3, CABYR, CXCL3, INAVA, EFEMP1, NRCAM, UBE2L6, ITGBL1, TSPAN1, IFITM1, CSGALNACT1, CYP4F11, CFI, IFI6, PDGFRB, CH25H, SLC15A3, MAOA, C1orf116, NID2, LRRTM2, CCN1, KLHL4, HJURP, SPINT2, ADRA2A, SLC2A3, MT1E, ANKRD2, LCN2, ADAM23, APOL1, PTGDS, PTPN20, C1orf54, NTRK1, CYP7A1, COLEC10, SH2B3, ALOX5, SPARC, RALGPS2, SEMA3D, HLA-DMA, GPR87, CTSH, UTS2, PROM1, INSL6, THSD7A, NUDT11, LY75, PRKAA2, ICAM1, ZNF331, PPP1R14D, TCF4, NR4A2, GREM1, SLC6A14, AADAC, SDC4, CDKN2B, LSR, CREM, STS, SOAT2, KDM5D, CYTIP, GRAMD2B, SLC16A4, SCG2, CDH19, EPCAM, RGS2, MUC16, CFHR4, CRLF1, PSG7, IL18RAP, BDKRB2, PCSK5, PAEP, PPM1H, ANKRD1, OLFM4, ZNF468, F2RL2, ARNT2, SLC19A3, CA2, PNMA2, CHI3L1, PDE1A, EDNRB, HLA-DPB1, HLA-DPA1, RHOH, MSLN, MEF2C, RNF39, FN1, CD24, CD70, ITGA3, CLDN3, RARRES2, ALDH3A1, TOX3, TMEM176A, NR0B1, SMYD3, DNALI1, FBLN2, FGF13, DENND2D, PZP, IL32, SPAG4, EIF1AY, FAS, HYAL1, CNTN1, TNFSF10, OLFML2A, FOXF1, C3, MX2, PDE4B, CHRNA9, SOX9, RHOD, CALY, EYA4, FCMR, TMEM140, ALDOC, CD1C, TMEM100, ISG15, PLAAT4, BICC1, SLC6A15, HPGDS, TRPV2, MX1, ABCG2, PLBD1, SALL1
Column: 4931368.f1.docx-1-Gene_symbol
Caption: Table S1: the potential transdermal absorption compounds of GTF. Table S2: the GEO database was used for the analysis of differentially expressed genes (DEGs) in bone metastasis of lung cancer. Figure S1: dynamic cross-correlation between active sites and allosteric sites  Click here for additional data file

Paper: PMC9300326
